Paper: PMC9675812
Source: Rummagene, which extracts columns of genes from supplementary tables. Genes are given as human symbols even where the study used another organism, and not in the table's order.

Column: 41467_2022_34911_MOESM4_ESM.xlsx-proteinGroups-Gene_names
Caption: involved in DNA synthesis after POLE depletion, we performed an iPOND experiment30 on clone **1**  Supplementary Data 1
Genes (1854): RNF20 UBXN1 REXO2 NDUFA12 VBP1 MRPL39 RP9 RAB8A MAGEA1 FOXK1 MRPS22 LASP1 CCDC6 RPL36 PPA1 ELOC ORC5 EPRS1 EIF2A RRM1 PRPF4 PSMD8 DDX42 TKT RPL32 SNU13 ARPC5 DDX21 CAPZA1 RNF114 CHCHD3 XAB2 KIF2C KRT1 DDX6 EIF3B SLC25A6 EPB41L2 HADHA DSCC1 PGD CTCF PCNA SDHA PDHA1 WDR48 G3BP1 POLR1A CCNT1 KTN1 SSR1 KRT72 CCT2 MACROH2A2 PURB RPLP2 PTPN11 NES TOMM20 SSB PSMD2 CENPF RNASEH2B S100A16 RACK1 UAP1 MRPL41 LSG1 PABPC4 BLM HNRNPA3 VPS4B NUMA1 XTBD1 TUBB4A RBM39 MCAM TOMM40 RALY HEATR1 ACTB ETF1 RPL4 U2SURP CBX3 PHB1 TRIM33 PPIE IDH2 DDX17 VPS45 EIF2AK2 SF3B2 WDR1 MTPAP UBN1 PDE4DIP EEF1B2 PDIA3 BRD3 PSMF1 MAGEA4 HIRIP3 EML4 KCTD14 BEND3 RPN1 MRPL15 ACTN4 NOP2 USP5 NDUFB5 CDC5L H1-0 MTA2 TBL3 EIF4E2 PDCD6IP TRMT1 CDC37 PARP2 CCT4 NDUFS6 SEC24C PPP2R5D INTS9 SPRR2D FEN1 RHOT2 SND1 ACTN1 ZNF512 NDUFV2 HNRNPA2B1 MSN SPC24 CORO1B KRT80 MAGED2 AHCY USP22 CUX1 RPL37A STXBP3 MLF2 GSK3B URB2 LARP7 ALDH7A1 MARCKSL1 PSMB5 ELOA CCT6B S100A6 CPSF6 S100A7 PIAS4 EIF4A1 TATDN1 MRTO4 CCDC47 DARS1 TUBA4A SLC25A10 BUD23 PSMB1 HADHB LSM2 SNX6 TERF2 CPOX DHX36 PAFAH1B2 CRIP2 SERPINB3 SDHB NAPA AK2 PEX5 UBE2K SRSF9 EIF4E MRPS18A BCLAF1 PSMA3 TAGLN2 BAG2 MYH14 RPS14 INTS13 SMARCE1 TOP2B PPIB RSL1D1 KIF2A LSM3 DDX39A YARS1 SNX3 TSR1 NDUFA6 RPL11 LBR MORF4L1 ZHX2 SSRP1 RBM7 EIF4A2 CSRP1 RAB18 EIF3F PRDX5 TIMM50 GRHPR DPYSL3 MTCH2 POLA2 PNN RPL23 CPNE3 KRT10 NELFE ZMYM2 PSMD12 CAMK2G RPL7A ASPH H1-1 KIF4A COLGALT1 AP2A1 GINS1 DSC1 TUBB4B ERP29 CSTF1 RPS25 TUBA3E ADNP GINS4 TMED10 NSF NDUFA9 PSMB2 STAT1 CRKL THY1 UQCRQ BTF3 PSMB4 PPP1CA IST1 G6PD SHMT2 RTCB TUBA1B TMA16 GTF3C5 PGK1 TOP2A TRIP12 VDAC1 TRAP1 TLN2 RPL24 COXFA4 PDS5B EIF2B1 HDAC1 XRCC6 TFRC TXNDC17 MSH2 CPSF1 EIF3J RAB34 TIPIN TCOF1 CDC20 TMEM43 SRM DENR AIMP1 VDAC2 CHD4 NDUFA13 TRPS1 CDC23 APOBEC3C DHX8 EDF1 PYCR2 FAM111A HSD17B4 TSPYL5 PDLIM7 CHD1L PSMA6 IDH3A CWC22 DPF2 SLC39A7 ARHGDIA RCC1 CNN3 EEF1A2 PRPF40A CNOT9 DNTTIP2 KIFC1 QRICH1 SUZ12 YWHAH UBL5 SNRPA1 SKP2 RPS11 ANP32E RPL7 NDUFS2 ZC3H11A ZNF326 DNAJB1 ELAC2 PSMD1 POLR2H SRRM2 SAFB RPS21 CHTOP MT-CO2 EXOSC6 INTS4 PCCB ACOT7 TTN NACA ACACB TOR1AIP1 RPL27 PDIA6 CBX2 PHAX CANX SMARCAL1 MRPS12 GAR1 ZYX HNRNPDL RPL35A ANXA5 TOMM34 TOP1 TLK1 PCNP RFC4 NOP58 GSTP1 KRT23 RUVBL2 API5 TNPO1 NME7 MYBL2 POLD3 EHMT1 ECM1 PDCD11 KLC2 PSMD13 ANXA6 UFD1 RPA3 PAF1 NCAPD3 FLII MDC1 RPS17 CUL3 MBD3 SUPT20H TALDO1 POLR1C THOC6 LSM14B SAMHD1 CLPX PDLIM2 FARSA MNAT1 CTNND1 GPI PTPN2 TXNRD1 KPNA4 GALK1 HACD3 LRWD1 MTREX RPLP1 PNPT1 SMC2 HINT1 POP1 NDUFA2 PSMA5 USP11 SF3B1 NCLN RDH11 SORD DSTN PQBP1 SNRNP200 ESF1 TCP1 EIF3D KRT82 CCDC50 SYMPK IGF2BP3 FLNB RPL38 MRPL27 CCT5 TXNDC5 SMARCA2 PPHLN1 GPKOW MPG USP7 CHAF1A PSMA2 PIN1 RBM10 ZNF281 NANS MRPL19 POLD2 VASP PSMC3 GART PBK RSF1 SAP30 LUC7L CIAO1 PEBP1 EZHIP NCAPG SEPHS1 IGF2BP2 SMARCAD1 EIF4G2 TLN1 PRDX2 HSPA4 RNF2 MCM7 ANP32A NAP1L4 VRK1 RPL10 FAM120A SRSF2 LIG1 ATM ZFPL1 CDV3 PSMC6 BRIX1 CIRBP DHX38 NASP ARG1 TIPRL TRA2A GEMIN5 CMTR1 HSPA9 AHNAK MRPL9 WIZ ADSL TXN YWHAG PMPCB ABCE1 SMYD5 SON FUS ACO2 WDR36 RRP9 MYO1B RAD21 PCMT1 NPM1 MRPS18B CABIN1 DYNC1I2 XRCC5 RPL18 RTF1 DIS3 NAP1L1 H3C15 GNB1 KIF22 BCAS2 NOP56 DDX5 TPT1 MRPL44 MCU MRPS25 SRRT LMNB2 CUL5 WDHD1 MRPL47 ERCC1 GNB2 RAB1A PFDN2 MDN1 CFDP1 RPL5 RPL23A SRSF1 SORCS2 PLEC SF3B3 ZNF384 WDR12 KHDRBS1 ALDOA SRBD1 PRDX3 CTNNBL1 YME1L1 KIF5B ATP2A2 OCIAD2 CLUH RAD1 ACACA FRG1 MRPL37 CZIB CNN2 DBNL CDC42 WDR5 DNAJC10 SRP68 NDUFA8 IK S100A8 COPS2 VEZF1 NUCLEOLIN EP300 FAM111B BMS1 PAPSS1 LGALS7 EIF3E MLH1 UBE2I PAFAH1B3 TLK2 PAPSS2 CAPRIN1 NAGK NAA15 COX6C DMAP1 KIF15 RAB5C PRIM1 ORC3 NPM3 CTR9 COX4I1 DNAJC19 ANXA1 CMSS1 CD2BP2 WBP1 ANXA7 DCAF1 KAT8 GTF2E1 SMARCB1 PHPT1 GINS2 PCNT ALDH18A1 POLR2A TUBB TSLIG3A WDR26 DCXR RACGAP1 MRPL49 FERMT2 HNRNPH3 NDUFS8 PRPF31 UHRF1 LYAR EIF3A BEND5 PUS1 NTMT1 PRRC2C DDX46 RPL30 CFAP20 ATAD5 KDM1A LARP1 NUTF2 FBL NOLC1 ILF3 ATP6V1B2 RPS15 NARS1 RPS20 RBBP7 NNMT GDI2 EIF5B MTHFD1L CORO1C SEC61B MIF NIFK LDHB BCAM ATP6V1E1 HSD17B10 NCKAP1 HIP1R USP10 KRT17 ZNF24 POLR2G HADH LSM8 GFPT1 LRPPRC PHF6 GAPDH TIAL1 RPA1 EBNA1BP2 SMNDC1 RPS3 MED15 SPDL1 PDLIM4 DCD SP1 EIF4H NUP85 EMD NCAPG2 MTA3 HELLS FAF2 AP2M1 INTS6 NDUFAB1 RBM25 CHTF8 LARS1 BUB3 SOD1 COPB2 MRPL12 RING1 PSMC5 NOP10 H3-7 RDX SMARCC1 PSMD5 CUL4A RBM22 NRDC HMGN4 PDHX SNRPE HNRNPH1 TPX2 MRPS9 SRSF5 TPM1 BZW1 SLC4A7 HK1 COTL1 SGPL1 FAU COX7A2 DDX55 STT3A RRM2 ENAH SRP72 RPS27A PML ZNF644 ZNF22 SNX8 CCT8 VCP CAND1 DHX40 RIF1 RPUSD2 DAP3 CNDP2 ASH2L MRPL20 DPYSL2 MTAP POLR2B SPTBN1 PSMB6 COPS6 TIA1 EIF2S2 SCLT1 BPTF SFXN1 NDUFV1 IARS1 MAPRE2 CBFB PALLD PSMA4 EXOSC4 MAT2B ATP5F1B RPRD2 SSR4 OSTC LRRC59 PHRF1 PPIL4 THRAP3 PDAP1 COPA TCF20 MTHFD1 PPP1R12A SPIN1 CCT3 CTPS1 POLR2E CCDC124 PRPF3 RPL3L RBMX PDCD5 GOT2 SMARCA5 RFC1 DNAJC9 MTDH PYCR1 CHERP RPS19 MRPS5 SMC4 DYNC1H1 MYH10 PTRH2 ATF7IP CDSN RPS9 ABCF1 RHOC MTMR1 FYCO1 HNRNPK PRDX1 H2BC13 UBE2M ESYT1 FLNA LUC7L2 EMG1 ETFA UTP18 RBM3 TSLIG3B HIBADH RPL6 TFAM TXNL1 MKI67 ARID1A UNC13D RPS5 HMGN1 C11orf98 ZNF516 SERPINB4 ARPC3 SEC22B EED CCT6A MRPL17 RBM14 PRDX4 WDR3 HMGB3 EXOSC10 FUBP3 PSMC1 PTBP1 BROX MRPL18 ZC3H15 TAF15 SLC25A5 TPM4 APIP ACSL3 DNAJC7 SUMO3 BYSL NIPSNAP1 RPS27L SARNP DDX50 GSDMA CTNNB1 SPRR4 MSH3 PSMB7 LYPLA2 CCAR1 ETV6 GCN1 HNRNPAB C5orf24 HNRNPR ELAVL1 HNRNPLL MRPL45 VPS35 EEF1G GTF2F1 MRPL23 ATP5PO MEMO1 HSPA8 RPS29 DRAP1 FDXR SUPT5H SRPRA COPS7A NDC80 UPF1 H2AX RXRB VAPB PSMD3 EIF3K PUF60 ZNF408 FADS2 CELF1 UBA1 ACAD9 TRRAP HIRA HLTF NELFA SMCHD1 RPS24 PPIF MYH9 PTGES3 LIMA1 MAP3K20 CSTB TBCB GLS SNW1 HNRNPU MMS19 TPM3 HDGF MDH1 CAVIN1 KRT5 RPS23 HSP90AA1 XPOT CDK9 RPL8 NDUFA7 HSPBP1 STAU2 TMCO1 RPL37 PRMT5 RPL26 RPS28 GNG12 GPC1 MAPK3 MRPS28 UBAP2L RAD50 AKR1A1 LSM4 ALYREF H2AC21 PRC1 CDYL HSPD1 PHIP GLUL LMNB1 FANCD2 GTF2I OSBPL10 SMARCA1 CLIC1 USP34 PFN1 PSMD9 EFTUD2 APEX1 HNRNPL NOL11 POLE NACC1 ACAT2 KRT14 ACLY ATR PTPN1 PPM1G CFL1 CGGBP1 MACF1 SEH1L UBR5 VCL PSMA1 HRNR POLR2L RPS8 HNRNPH2 MRFAP1 PHF23 HCFC1 NDUFB4 CYC1 PRPF19 MRPS16 IPO4 LRRC40 DEK KDM2A POF1B MCM2 CDC45 CBX5 DAD1 STRAP XPO1 FHL1 GTF2F2 MRPS21 MCM10 HDLBP OXA1L A2ML1 CHORDC1 ZC3H4 ARPC1B RXRA SAP18 TGM1 STAU1 CLTA KARS1 RPL10A CFL2 DECR1 LUC7L3 PRIM2 MGA THOC7 MYO1C FUBP1 TBCD METAP1 CPSF7 NOP9 DICER1 FMR1 COASY RPS18 RPRD1A SF3A1 MTPN ZEB1 RNH1 DIMT1 PHGDH ABHD14B UBA2 SSBP1 EIF2B4 RPP25L LIG3 NCCRP1 PRKDC CTBP2 UBE4A ACIN1 KRT6B CCDC86 PPP1R8 SBSN KRT77 RAVER1 MRPS26 RPL22 YWHAZ KRT16 PSAPL1 MYL6 HSPH1 ATP5IF1 ACADVL UTP4 SBDS RCC2 CLIC4 MAZ EEF2 PRMT1 IMMT VPS26A MRPL4 ECHS1 SUMO2 NDUFS1 CDK2 COPE DDX18 CAPZB S100A9 DLST TUBB6 PPP4R2 HDGFL2 PFKP PSPC1 NIPSNAP2 TRIM28 RPS13 NSUN2 NCOR2 MRPS7 BZW2 FLG2 DDX47 RPF2 PSMC4 OLA1 MRPL53 TACO1 DNAJB4 COPS4 PDHB FANCI KRT13 ADAR GPD2 RBM17 SLC25A13 YBX1 MRPL22 RARS1 FASTKD4 RPL34 KIF23 ADSS2 MRGBP DNM1L H4C1 NSD2 ENY2 AURKB MYEF2 RPS16 MRPL13 POLDIP2 S100A14 SFPQ BRD4 RPS3A BCAP31 SRSF6 CRYAB COPB1 VTA1 PSMB3 OPA1 GZF1 RBM12 DLD UPP1 IPO7 MCCC2 DDX24 LACTB NUP98 POLA1 IFI16 ESD DNMT1 TSFM SPCS2 PPP2R1A HSPA2 HDAC2 TCEA1 DLAT GRWD1 CLSPN OXCT1 ALKBH5 TIMELESS MED20 NAA25 ATP5F1C RBL1 MAPRE1 EIF2S1 TRA2B RPL28 NONO DTYMK CUL2 SNRPB2 RNASEH2C TGM3 CNBP NUDC SRRM1 OGT THOC2 RPS6 DDOST MCM3 PBRM1 RARS2 TMOD3 RREB1 SF3A2 COPS3 PRDX6 HP1BP3 AP1G1 RPS12 MRPS27 NUCKS1 CDCA7L RNASEH2A ATP5F1A SPATS2L COX5B SYNPO2 PWP2 TRMT10C STAG2 MRPS31 CCT7 COX20 BUD31 KPNA2 PYGB DDX39B MRPL35 PLCB3 SEC13 PFDN5 AIP FABP5 NNT NDUFA5 SCRIB TBL1XR1 INTS1 USP39 MEPCE GTF3C3 YWHAE CNOT1 POLE2 GRSF1 GNAI3 MRPL38 SCRN1 TUBB3 SMU1 SNRPD2 RBBP5 PAICS RPP30 PCCA IRF2BP2 RAB7A CWF19L1 LSM12 EXOSC8 SF1 EXOSC1 MCCC1 AIMP2 SKP1 HNRNPM ME2 ATIC MBD2 SS18 SLC25A11 YJU2 EIF4G1 RIC8A BRAT1 AIFM1 SAE1 SFI1 CDC73 SPAG5 IPO9 CDCA5 ATXN2L LDHA PARP1 CALML5 TRIP13 ALB RNMT EIF3M IARS2 VDAC3 RRP15 THUMPD1 EXOSC9 LSM6 FSCN1 POLR1E HNRNPF NF2 CAPNS1 FXR1 DTL DSP YTHDC1 NELFB RPL27A NUF2 ERH TCERG1 SNRPA CLTCL1 ARL6IP4 NAPG NCBP2 TPI1 FLNC CRABP2 MRPL3 BAZ1A PLAA KPNB1 PSMD14 MRPL28 MRPL58 GTF3C2 CHD2 MED23 NUP43 KRT78 RPN2 NFATC2IP PGAM5 CSTA CHD5 RNPS1 CHTF18 AK1 STMN1 FTSJ3 CSE1L PPIH RPL13 NBN FADD RAD18 ARID2 NIP7 EPPK1 ILK MAPK8 ARGLU1 ATPAF1 CYCS ACAA2 ENO1 RTF2 CTNNA1 CAPN1 TUBB8 RCOR3 KRT6A ACP1 PPP4C DKC1 TIGAR FLG YBX3 HMGB2 EIF5 TRMT112 CS EIF1AX PSMD11 KPLCE GATAD2B DDX1 RPS7 SRSF11 SUCLG1 EEF1D NPLOC4 GPS1 RUVBL1 NLE1 CTSD RPRD1B SART3 HMGA1 GRPEL1 GRB2 PABPN1 MAPK1 MRPS2 PRPF8 CALD1 LGALS1 ACTG1 PDS5A AHSA1 PMPCA EHMT2 CARHSP1 MRPL43 RELA MRPL16 MRPL14 SUGT1 ANLN WDR18 CHAMP1 FH DUT LRRC71 IMPDH2 RANBP1 EIF3G ITGB6 UGDH FGF2 PLRG1 PSMD6 CYB5R3 KATNAL2 PSIP1 GMPS SNRPC TP53BP1 ZNF148 CBX1 EXOSC7 HNRNPUL1 CACYBP CARM1 PNKP STIP1 UBE2S GATAD2A CHLSN PPP1CB ZNF618 MOV10 WBP11 FKBP4 FASN PCLAF AKR1B1 SUMO1 CPSF3 PCBP1 IQGAP1 THYN1 CSK GLO1 SRSF3 NDUFB3 MCM4 QKI CHAF1B ATG3 SNRPD3 TYMS NDUFS3 NUDT16L1 MAGT1 H1-10 EIF3H SERPINH1 MOCS3 PPP3CA KPNA6 RRP12 PTPRF BOP1 RBBP4 WDR70 MRPL51 MTA1 SDHAF1 KPRP DNAJC8 SRI ZNF813 HSPA5 NAT10 CSNK2A2 MDH2 RFC2 POGZ SRSF7 PC NAMPT ALDH2 LANCL1 CSNK1A1 PITPNB XRN2 ERAL1 CKS1B DDX27 TMED9 NCAPH DYNLL2 SYNCRIP HDHD5 RPS15A AP3B1 TK1 SMC1B TOMM70 UBTF OSBP RP2 PLOD1 BAZ1B CRNKL1 IPO5 CTTN NUP50 HSP90AB1 PYCR3 PPME1 COPG1 DHFR SKIC8 NHERF1 SLC25A1 DHX15 EXOC4 RPS2 ADRM1 SF3B4 CRTAP SERPINB12 PPIA MRPL11 DDB1 IMP3 SRP54 ALDOC EIF4B CHRAC1 MRPL48 ZNF66 BRD2 ZW10 KRT79 TXLNA PFN2 STAT3 RPL36AL RAB13 RFC5 SUPT16H VIM SERBP1 HAT1 AFG3L2 NUDT21 GATD1 ZHX1 NDUFA10 POLE3 RNF40 COX5A GCFC2 MYLK DDX23 ZFR MCM5 MAP4 EIF4A3 S100A2 RPSA MRPS23 MSH4 OXSR1 PCK2 RTRAF ETHE1 OSBPL9 SEC11A PRPF6 COPZ1 ORC1 RPL9 ZMYM3 RPL18A H2BC21 GLYR1 YWHAB CCAR2 FARSB SMC3 MATR3 SAP30BP NSMCE2 SRP19 ORC6 RPL21 MAPK15 ZNF316 GTF2E2 SNRPF COPS5 RPA2 TOPBP1 CHD3 CPLANE1 SMS BANF1 ACTR2 PMS1 CPNE1 THOC1 DHX29 NOA1 CROCC PSMC2 CLNS1A PTCD3 GNL3 TIGD1 SS18L1 PSMA7 HSPB1 MRPS34 HNRNPD C1QBP SFN FLOT1 NGDN SNRPD1 ZMYM4 KIAA1143 MYO5C KPNA3 P4HB HMGN2 XRCC1 PHF14 DPY30 ZRANB2 LARP4 EXOSC3 CTBP1 SMARCA4 H1-2 H2BC15 TMX1 ACAT1 ARCN1 DUSP3 RPL12 TUFM ATP6V1G1 YTHDF1 NMT1 USP14 BCCIP MAD1L1 DDX20 VARS1 MRPS35 CYRIB SSR3 PUS7 RAE1 AZGP1 YWHAQ NXF1 MRE11 HMGA2 DCAF7 NDUFB9 TPR UTP14A STOML2 ESCO2 UQCRC1 H2BC5 TRIM21 ANXA11 CDK16 SF3A3 IWS1 CWC27 GNAS SLC4A1AP JUP S100A10 HNRNPA0 CDK6 RPL26L1 DRG1 RFC3 COMMD9 SMC1A INTS14 PARK7 USP1 SEC31A DHX9 KRT8 RMP64 DBN1 TONSL UQCRC2 CKAP4 CENPV KAT7 CAD PSMD7 HMCES MSH6 GIT1 SHCBP1 PPIL3 DNAJA1 NCAPD2 MAT2A MID1IP1 TENT2 ZNF35 MVP GLG1 UGP2 DHX16 SIN3A RAD23B AKT2 SNRNP70 MCTS1 AKAP9 DSG1 SUB1 UBE2L3 PFDN6 EWSR1 POLR1B DAZAP1 KRT18 CKAP5 SRP14 APRT SLC25A24 EIF2B3 KRT19 SAP130 CAP1 CKB NDUFS7 ATAD2 PMS2 SH3GL1 PGRMC1 PSME3 DCTN2 DNAAF5 RPL14 CMPK1 ZNF462 H2BC14 OTUB1 TBL2 POLR2C BAIAP2 MRPL46 KRT9 RPL3 EXOSC2 EPS8L2 ERLIN1 NOSIP CLTC RBM8A RPS4X PIN4 MCM6 MAD2L1 LCN2 ITGB1 GTF3C4 NDUFB10 TMPO RPL19 WDR82 FKBP3 SUCLA2 NDUFB11 EIF3L MLEC CMAS PA2G4 KRT4 G3BP2 MBNL1 ABCF3 ANKRD17 NT5DC2 U2AF2 PELP1 XPO5 KHSRP AHCTF1 SLC25A3 NUSAP1 POLE4 RPL35 RPL15 CUL4B GLRX3 ILF2 ACTL6A RPL29 PES1 LMNA MACROH2A1 GINS3 SPTAN1 ALDH16A1 ID1 RECQL SMARCC2 CSDE1 PKM S100A11 BAZ2A MRPL21 HMG20A LYZ TUBA1A TRIM25 PHB2 HNRNPC EIF3I RRBP1 SUPT6H JUND ARPC2 SREK1 MAGEB2 RAB10 ERCC4 PPID ANP32B HSP90B1 SAAL1 MAP1B SMC5 MORC3 SART1 RAN CIT STT3B KRT2 ZBTB7A RPL31 DHX30 PFDN4 DYNLL1 IVL GTF3C1 TOE1 EXOSC5 CIP2A POLD1 GNPNAT1 SF3B6 SEC23A VAPA FAM91A1 SLIRP HINT2 AASDHPPT ELOB OGDH GANAB EZR ACTR3 CTDSPL2 SMARCD2 CSTF3
